Paper: PMC9035897
Gene lists read by software from the paper's tables and supplementary files (Rummagene). Names were converted to human gene symbols, whatever the organism studied; row order is not kept.

Column: DataSheet1.xlsx-Sheet1-ID; DataSheet1.xlsx-Sheet1-ORF
Caption: Click here for additional data file
Genes (434): PML, MR1, IFNAR2, IRF1, PLAUR, POU2F2, HLA-DQA1, IL10RA, CEACAM1, TNFSF13B, CASP3, RORC, PECAM1, MSR1, TRAF3, TAPBP, LILRA6, MARCO, PSMB5, ARG1, MYD88, BST1, CD14, NCAM1, CD8A, IL6ST, DEFB4A, IFI16, CTNNB1, CD247, CLEC6A, CD8B, KLRC2, NLRP3, CXCL11, SELL, IFNAR1, LY96, LCP2, SMAD5, CD276, CD163, PRDM1, FCGRT, CD2, CD27, CEBPB, TNFSF4, IFIT2, CX3CR1, IL21R, LILRA3, MAPK1, RAG1, TGFBR1, C1QA, HLA-DRB3, GPR183, CARD9, TLR8, CLEC4A, TNFSF15, IL23A, BCL6, C3, TRAF2, PRF1, APP, TAGAP, IL12B, CD160, HFE, ICAM3, BTK, GPI, CFH, CD28, CFD, KLRC4, IFNG, ICAM1, CSF1, PTGS2, NT5E, TCF4, GZMK, GAPDH, CFB, IL21, ADA, ITGA6, TNFRSF8, CEACAM6, CD9, JAK2, TAL1, TLR7, CCR2, CD81, S100A9, IL15, MAPKAPK2, CCL11, ABCB1, HLA-DMB, MBP, IFNGR1, PSMC2, ARHGDIB, ATG7, IL4R, CASP2, TRAF4, PTK2, HLA-DQB1, TNFRSF14, ATG12, PSMD7, TNF, SIGIRR, IRAK1, TNFAIP3, MAP4K4, CXCR4, TNFRSF1B, NFKBIZ, TLR1, ETS1, ITLN1, IKZF3, LILRA2, CCR1, CD274, TLR2, CTSS, PYCARD, TICAM1, TGFBI, GBP5, IDO1, CD48, IGF2R, CASP8, GNLY, POLR2A, ZBTB16, TRAF6, CD3D, UBE2L3, RAF1, SOCS3, LTB4R2, IL18R1, CD86, HLA-DMA, ICAM2, PTPN22, TNFRSF10C, PAX5, CRADD, BID, LAIR1, JAK1, STAT2, PSMB9, TUBB, CTSC, CSF1R, PSMB7, IL7R, TP53, CDKN1A, TNFRSF9, STING1, BTLA, CCR7, HLA-DOB, SELPLG, TYK2, FCGR2B, STAT3, ENTPD1, ZEB1, DEFB103A, CCL4, CR1, HLA-DRB1, IL1RAP, STAT5B, BCL2L11, BATF3, GZMB, C2, IL33R, NOTCH2, IFIH1, BCAP31, ELP1, SRC, IL32, CD6, SLAMF1, TNFRSF13C, CCL5, SKI, IL1RN, IL1R2, CCR6, CYBB, NFKB1, MAPK14, PDCD2, CCL18, IL12RB1, TLR9, FCGR2A, CCRL2, IL16, ATM, TNFAIP6, NFATC2, RPL19, CCND3, KLRG2, IRF7, TNFSF8, ITGA5, IL2RB, CD99, HLA-DPB1, TOLLIP, FAS, CLU, KCNJ2, HRAS, BAX, XCL1, CLEC7A, LTF, CEACAM8, IL13RA1, CD82, RELB, IRF5, LTA, IL1R1, CD36, STAT6, CXCL8, KLRB1, FADD, CD80, CTSG, NFATC1, CD1D, ITGAX, CD19, HLA-A, CUL9, MS4A1, IRF8, CXCL9, IL6R, IL18, C5, IFI35, ICAM4, CD46, TBK1, PTAFR, IKBKB, TBX21, TIGIT, ZAP70, CD79B, JAK3, C1QBP, LILRB1, NCR1, CXCL12, HLA-B, ITGB1, NFATC3, BCL3, RUNX1, CD22, KLRF1, HLA-DRA, SYK, PTGER4, SERPING1, TLR4, MAP4K1, CD44, LGALS3, TRAF1, MCL1, IKBKG, KLRK1, TCF7, HLA-C, GZMA, CD24, TLR3, NOD1, BCL2, XBP1, CXCL1, SLC2A1, LILRA1, CASP1, LILRA5, GP1BB, ITGAL, CXCR6, CXCR3, HAVCR2, RELA, TNFRSF11A, PSMB10, CD4, CFP, FCER1G, CSF2RB, MX1, PTPN6, B2M, MAPK11, RTRAF, NOD2, ITGAM, NFKBIA, C1QB, CXCR1, GFI1, CD59, LILRB4, CD96, LITAF, CD83, BATF, FKBP5, FN1, STAT4, STAT5A, CCL8, EEF1G, MALT1, IKZF2, TAP2, CXCL2, S100A8, PDGFRB, HPRT1, MME, NOTCH1, ILF3, CLEC5A, ITGB2, LCK, LTBR, PRKCD, TGFBR2, CXCR2, NFKB2, IL23R, ITGAE, MIF, LAMP3, ICOS, CLEC4E, IL18RAP, SLAMF7, ITGA2B, HLA-DPA1, MAP4K2, LILRB3, IRF4, CD74, TNFSF10, CMKLR1, SMAD3, KLRC1, LTB4R, CD58, IRAK4, CSF3R, CD164, CCL3, BLNK, CD40, TFRC, AHR, PLAAT4, STAT1, BCL10, CCL2, IFITM1, IL1B, PTPN2, ICOSLG, PSMB8, ATG5, IRAK3, MAF, CISH, TNFSF12, TGFB1, CD3E, IKZF1, CHUK, ATG10, CASP10, IFNA2, IRAK2, SOCS1, IKBKE, NCF4, PPBP, LILRB2, CXCL10, CD53, IL2RA, TAP1, ATG16L1, IL7, BST2, CCR5, IL2RG, ABL1, TLR5, IL11RA, NFIL3, GBP1

Column: DataSheet1.xlsx-DEGs-ID; DataSheet1.xlsx-DEGs-ORF
Caption: Click here for additional data file
Genes (200): C1QB, CXCL9, IL16, MME, CTSC, CASP3, GZMB, IFIH1, CXCL10, TICAM1, SYK, ITGAM, CDKN1A, BLNK, STAT1, SOCS1, ETS1, MSR1, CFP, CCL3, CD22, PML, PTGS2, RAG1, MAPKAPK2, LILRB4, IFITM1, ZBTB16, CD3E, IFNAR2, TNFRSF10C, MARCO, TOLLIP, TNFRSF13C, STAT2, MBP, TLR5, ITLN1, CLEC7A, TLR2, IL11RA, C1QBP, CD276, IL33R, CEBPB, APP, CEACAM6, MAPK14, IL18, BST2, CCND3, MIF, CX3CR1, LGALS3, ARG1, ICAM1, IRAK1, TNFAIP6, TRAF1, IFIT2, HLA-DPA1, CD24, NCF4, CD79B, IL18RAP, TGFB1, TNFRSF14, CD247, CEACAM8, TAP1, IL1RN, LTB4R, PTPN6, MYD88, TIGIT, IRF4, CFD, CSF3R, C3, IRAK2, CLEC4E, SELPLG, FCGR2A, CXCL11, PPBP, XBP1, IL1R1, CD28, FCGR2B, CXCR2, SRC, GAPDH, CD6, JAK2, TNFRSF9, LILRA2, IRF7, C1QA, DEFB4A, CD96, IL7R, IL1RAP, IL6ST, CCRL2, TNFSF10, CD9, CSF1, GPR183, IL18R1, CXCL12, HLA-DRA, TLR1, STING1, CD163, LILRA6, CSF2RB, HLA-DQB1, IL1R2, CD160, MAF, ABCB1, CEACAM1, LITAF, NFKBIA, IKBKB, ICAM3, GBP1, CTSS, C2, PTAFR, ITGB1, SLAMF1, CD19, STAT6, ICAM2, CD4, GZMK, HLA-DQA1, LTF, TNFRSF8, LAIR1, PAX5, CCL4, NFATC2, CD99, CXCL2, TRAF4, MS4A1, KLRB1, POLR2A, CSF1R, S100A8, FCGRT, FKBP5, IL21R, IL4R, ADA, MAP4K1, IDO1, CCR6, GP1BB, CD274, CCL2, CCR7, TAGAP, ZAP70, CD83, HLA-DOB, IFI35, PECAM1, PRDM1, MX1, PSMB10, CD44, TYK2, FCER1G, BCL6, HLA-DPB1, BCL3, LILRA1, SERPING1, GPI, KLRC2, TNFAIP3, IRAK3, CXCR1, FN1, PTGER4, CASP8, IL1B, LILRB3, PSMC2, S100A9, JAK1, CD59, KLRF1, CR1, IL32, CD3D, PRF1

Column: DataSheet1.xlsx-Sheet4-node1; DataSheet1.xlsx-Sheet4-node2
Caption: Click here for additional data file
Genes (11): TP53, CSNK1A1, MAPT, AKT1, AXIN2, CTNNB1, AXIN1, APC, GSK3B, MYC, LRP6

Column: DataSheet1.xlsx-GSE47962_mock_BatSRB_DEGs-Gene_symbol
Caption: Click here for additional data file
Genes (361): EPSTI1, FZD7, ROR1, AGER, MATN1, IGF2, GHRHR, COL5A2, TNFSF13B, ITIH4, FOXN4, IFI6, KLRG2, RASD1, IFIT3, CYP2C9, NEFL, HEMK1, CLMP, OAS2, LAMA4, OASL, CYP2D6, TMC7, HHIPL1, KRTAP2-3, GLIPR1, SPMAP2, HOXA3, MYL9, GPC6, CSF2, UCHL1, AMT, OAS1, ZBP1, IFIT1, COL4A1, MX1, DMRT3, ADH1A, BCAT1, COL4A2, AKAP12, FADS3, CUX2, DDIT4L, LAMA1, CXCL2, GOLGA6C, CACNB4, CYP27A1, KCNJ16, CD70, PAMR1, RIC3, CLEC18B, SULT1B1, PNMA8A, MAP3K8, ACE, CDH6, MME, POSTN, PILRA, NR4A1, CCDC8, FAM20C, ACTA1, MRGPRF, MELTF, SLC35G2, SLC16A12, AIM2, FN1, PLAU, SOX9, APBB3, OLR1, IFIT2, WNT3A, STRC, ISG15, XAF1, TPM1, JCAD, AMIGO2, KCNMA1, NNMT, DTNA, CFAP57, IFNL1, CWH43, MMP2, SPARC, COL5A1, CELF6, KANK4, ATP6V1C2, OXTR, MROH1, ODAPH, FOS, IL1B, PRSS37, NTM, SLC5A8, CLDN22, SLITRK5, MAMDC4, VCAN, ADGRV1, XG, COL6A2, TLL1, PMEPA1, GLT1D1, COL1A1, SYT13, SMPX, RFLNB, COMP, MFAP2, ACTG2, GUCY2F, ITGB3, CYP4Z1, IFNB1, POPDC1, TRIM36, INHBA, DUSP1, MINK1, KLRD1, SULF2, ATP6V0D2, COL1A2, ANKRD1, EGR1, SYT11, LGALS1, ACHE, TBC1D3B, TMEM130, HSPB3, POLB, LMF1, PCDH17, PZP, HEG1, IL2RB, MATN3, IFI44L, ZNF692, VIM, HERC6, PTN, CALD1, RIGI, TUBB3, MMP12, COL4A4, IRF7, STBD1, PAQR6, CCDC88B, CSPG4, HEPH, AQP6, RGS22, HOXD1, FHAD1, H1-7, DUOX1, COL12A1, BCLAF1, HS3ST2, FLI1, P3H2, CPXM2, TNNI2, CYP2A13, LTBP2, LAT, RTN4RL1, LAMC2, CYP2F1, COL3A1, NELL2, TMEM259, FOSB, ADAMTSL1, AFAP1L2, MAGOHB, HERC5, PTGS2, IFNL2, COL22A1, CCL5, FDCSP, HEXD, CNN1, SRPX, RBM24, CYP24A1, ATG16L2, CSF1R, RSAD2, NOX4, ADAMTS5, ADAM23, SDK2, MST1, AVIL, LIPG, STRA6, SPOCD1, SLC35F3, PGGHG, ABHD12B, PDGFB, FEZ1, FLRT2, CREB5, SCGB1A1, IL1A, SLC13A5, NEURL1B, UNC80, CNTNAP2, SPOCK1, KRT222, LAYN, NANOS1, TNNT3, CXCL9, TRIM55, GOLGA8F, JMJD7-PLA2G4B, CCND2, MX2, NID2, BST2, SOWAHA, PMP22, NEDD9, IFI27, TPRG1, CMTM3, CLASRP, ARSI, ITGBL1, NUDT10, IFNL3, OAS3, FETUB, CH25H, MT1E, SEMA7A, OLFM4, EME2, ADH1C, CLIC5, RFTN1, ZSWIM8, CSGALNACT1, MYLK, RGR, CYP26B1, H1-5, FGF1, NOC2L, CD55, SPOCK3, KCNJ5, ALOX5AP, PLCD4, APOBEC3A, STAT1, GOLGA8A, MLLT11, SFTPA1, IFITM1, TGFB1I1, HTN3, MC1R, MAP1B, APOE, MLXIPL, CST6, KLK6, FILIP1L, ITLN1, PRR16, LHX6, KCNMB2, DSC2, DDX60, NEXN, FSTL3, MAP2, NDRG4, CXCL10, TENT5C, CPT1B, AOC1, CCBE1, FRMD1, SEC31B, FOXL2, TSPAN11, NTS, CDH11, GGT7, DACT1, CARD9, CXCL11, ADRA2C, DACT2, LTBP1, KIAA1549L, ADAM19, TUBB2B, SERPINE1, THBS1, EVPLL, TENM2, DNASE1L3, USP18, SLC23A3, BEAN1, CDH5, RTKN2, PABPC1L, ROBO3, FAP, TMEM213, ADAM12, CALB2, TAGLN, ITGB1BP2, EPHA10, IFI44, CRLF1, PILRB, IVL, RGS1, ALDH1L2, PCDHB9, ZAP70, LY6G5B, ITGA4, TFF1, MSRB3, MEDAG, STATH, ATP13A5, APCDD1L, CSH1, LOXL2, STON1
